Paper: PMC6963149
Gene lists read by software from the paper's tables and supplementary files (Rummagene). Names were converted to human gene symbols, whatever the organism studied; row order is not kept.

Column: AMS-16-39441.nxml--Gene_symbol_1
Caption: interaction. A list of mRNAs and lncRNAs with the highest degrees is provided in **Table III**  Degree was used to assess interactions in the lncRNA/mRNA network. This table is a collection of a series of key lncRNA/mRNAsLOC729991NUDCD1SNX32TRAF3IP1KCNK7MORN1PALM2-AKAP2PMP2PXKTXNRD3ZNF501
Genes (10): IFT54 KCNK7 MORN1 NUDCD1 PALM2AKAP2 PMP2 PXK SNX32 TXNRD3 ZNF501
